Paper: PMC4550572
Source: Rummagene, which extracts columns of genes from supplementary tables. Genes are given as human symbols even where the study used another organism, and not in the table's order.

Column: v1.xml-Table_1-Antibody
Genes (17): ATR BRCA1 H1-6 HORMAD1 KIT MDC1 MLH1 PRDM9 RAD21L1 RAD51 REC8 SMC1A STRA8 SUMO1 SYCP1 SYCP3 TEX12
